Paper: PMC9107245
Gene lists read by software from the paper's tables and supplementary files (Rummagene). Names were converted to human gene symbols, whatever the organism studied; row order is not kept.

Column: 13072_2022_449_MOESM2_ESM.xlsx-Table_S4-Unnamed_10
Caption: In the present work we used two groups of animals subsampled from a **2**  Additional file 2. Supplementary Tables S1–S10
Genes (81): AHNAK2 AJM1 ANKRD53 ARL11 ARPIN BCAN C5AR2 CASP14 CCDC90B CD81 CIMAP1C COPS7A CRIP2 CTDP1 DHX36 DOK4 EBF3 EPHA10 EPS8L3 EYA1 FBLN2 FBXO32 FIBCD1 FNDC3B GFOD1 GLE1 GNAS GNB2 GRIK1 HSD17B14 ICE1 JAG2 JAK1 JAKMIP3 KCNG2 KCNJ12 KDM4B LMO1 LSAMP LYNX1 MAPK11 MEI4 MEST MGMT MIB2 MPO MTA1 MYC MYT1L NFASC NLRC5 NR2F1 NR5A2 NRP1 NRXN2 NTN5 PLCL2 PMEPA1 POU3F1 PTPRE PTPRN2 RALGPS1 RASIP1 RPS6KA2 RTN1 SH2B3 SH3BP1 SLC10A4 SLC5A2 STPG4 SYT2 TBC1D22A TBC1D5 TBX2 TMEM119 TNRC18 TPH2 TRPV6 UBL3 WDR49 ZFPM1

Column: 13072_2022_449_MOESM2_ESM.xlsx-Table_S5-Unnamed_9
Caption: In the present work we used two groups of animals subsampled from a **2**  Additional file 2. Supplementary Tables S1–S10
Genes (27): ARPIN CLYBL COPS7A DISP3 DOK4 EBF3 FBXO32 FNDC3B GFOD1 GNAS GRIK1 HSD17B14 ICE1 KDM4B MEI4 MEST NR5A2 NRP1 POU3F1 PRSS27 PTPRN2 SH3BP1 SLC10A4 TNRC18 TRIM8 UROS WDR49

Column: 13072_2022_449_MOESM2_ESM.xlsx-Table_S8-Unnamed_1
Caption: In the present work we used two groups of animals subsampled from a **2**  Additional file 2. Supplementary Tables S1–S10
Genes (42): ADGRB1 ADGRE5 ANKRD53 ARL8A C5AR2 CACHD1 CACNA1A CCR6 CMKLR1 EBF3 ELOVL4 EPCAM FCN1 GNAS GPR183 GSTK1 IL27RA ITGB1 KCNJ12 KCNJ2 KIF14 LGR6 MYO6 NAGK NFASC NLRC5 NRP1 PDE4B PLCL2 PPP1R12B PTGDS PTGES2 PTPN7 QKI SLC5A2 STPG4 SYT2 TMEM9 TRAF2 TTC7A TUB ZBP1
